Gene lists read by software from the paper's tables and supplementary files (Rummagene). Names were converted to human gene symbols, whatever the organism studied; row order is not kept.

Genes (1624): RAVER1, CANX, AKAP8, ABCC5, MAGED2, SRSF11, GPBP1, GDAP1, RBM19, PNISR, HSPH1, SNX27, BCLAF1, RNASEH1, HP1BP3, KHDRBS1, CSTF2, NIFK, MAPT, FLII, TBX3, SMG1, ENO1, CWC22, MMACHC, GOPC, HDAC2, PALM, TTC33, MPRIP, VPS26B, EIF2A, SMARCC1, ARHGAP17, FKBP3, ARL6IP4, TAF10, TRA2B, FAM174C, NDRG2, ENSA, DKC1, SETD5, AFF4, JUNB, PRDM2, FAM177A1, PKP4, DDX47, PPP4R2, XPO4, RBM5, FCHO2, ZNF768, MKI67, ASCC2, TBC1D5, SRP72, AXIN1, NCAPD3, HELB, ZEB2, SRSF9, ARHGAP32, NELFA, BIRC6, CTPS2, HNRNPK, SSB, ATP2A2, PSMF1, CPSF1, EIF3B, SRSF3, FAM53C, CDYL, PRKAR2A, RRBP1, TOR1AIP1, ZBTB21, ARHGEF18, MAPK8IP3, ANAPC4, SLC39A10, DVL3, NUP205, SAE1, HAUS6, NAP1L4, NECTIN1, SRSF5, PRDM10, GAPVD1, SCAF4, CDC42BPB, ATRX, PRR36, PYGO2, CLPX, PPHLN1, TRIP10, SACK1H, SUPT5H, YY1, CDK1, SRRM2, WEE1, MAP1A, CARMIL1, FOXO3, SSRP1, ISL2, LARP7, TIAM1, BAG6, TNRC18, SALL2, SMN1, TLK2, CLDN11, ANKRD11, MAP4, KIF4A, UNG, LMNB1, ARHGEF26, SYF2, ARHGDIA, DNAJA1, RSRC2, UTP14A, TPX2, PDE4D, SLC12A2, MPLKIP, PFKFB2, USP10, MEF2D, MCM2, CCNK, MAPK3, PPAN, BCKDHA, PCNP, PEX14, SMARCC2, FNBP4, ATAT1, SCML2, TMEM87A, GPHN, SLC39A6, RPL12, JMJD1C, NAB2, SIRT1, ISY1, TERF2, ABLIM1, AKAP11, CASC3, SRPK1, PHF21A, FAM169A, H1-5, RBMX2, DFFA, PI4K2A, RBMX, RBM7, ANLN, STK3, YEATS2, RPTOR, G3BP1, POLR1F, USP9X, BAG3, EP300, TJAP1, BRCA1, LIN54, CCDC86, ANKHD1, ACLY, ERCC5, MCMBP, PCDH18, SZRD1, CCNYL1, SLC4A7, ROCK1, PCYT1A, BRF1, BET1L, PTPRA, RPS6, RAD54L2, CTPS1, LIG3, RBM33, BRD2, ARID4A, DPF2, TRIM24, ARHGEF2, OGFR, EPHA3, MTFR1L, DNAJC2, C17orf75, GAPDH, ANKRD13D, CHCHD3, HIRIP3, AEBP2, CDC5L, ILRUN, DYNC1H1, RPS27, YTHDF2, ARAP1, TXLNA, CHMP2B, ABRAXAS1, NELFB, HJURP, EIF3G, STK26, SON, THOC5, RFC1, NOP56, COASY, RPS10, PRKAR2B, AAGAB, TCOF1, WDR77, MYO5A, REPIN1, MON1B, SCAF8, PAXX, CHAF1A, ADD1, CERS2, ZNF830, HNRNPUL2, DUT, STIM1, TRIM28, QSER1, EVI5, GIT1, CHL1, GTF3C2, PDE4A, GTF2I, SIN3A, CAAP1, PA2G4, INTS13, PKP2, AHNAK, LARP4, RBL2, DGCR8, CHLSN, SCAMP3, RBM6, ARHGAP1, SUPT20H, RAD23B, CDC23, RBM17, HDGFL2, FNDC3B, BBX, ADGRL2, CASZ1, TMPO, TP53BP1, LIMA1, RIC8A, C1orf35, ZC3H18, TPD52L2, SSH2, RBM12B, LENG8, CEP112, USP20, TMX2, F11R, SLAIN2, SMARCAD1, MAPKAP1, MRTFA, NUP153, STRIP1, STAU1, CNNM3, CEP43, PHF10, SCFD1, CHD9, SLC35H1, CRK, NEDD4L, DLG1, HDAC4, RBBP6, EPB41L2, SF3A1, MAPK14, GCFC2, TBC1D9B, NIPBL, PGAM1, SRRM1, SYNRG, USP7, CARHSP1, UPF3B, SH3KBP1, VAPB, NFATC2IP, CTNNBL1, MED12, DDX41, PPP6R3, EIPR1, EAF1, SAMD4B, MAP3K1, TOPORS, SLU7, GAK, FTSJ3, EPRS1, AMPD2, SNRNP27, PHRF1, XRCC6, SRSF10, INTS1, TFAP4, MAP2, AKT1, DENR, MTX3, OTUD4, AGFG1, SPAG9, ASMTL, HDLBP, WWTR1, SKP1, RNF20, AP3B1, TOX4, MCM3AP, CEP131, PRPF6, NRDC, TASOR2, GPS1, G3BP2, WNK1, KMT2C, GTF3C1, RRP15, SPEN, FUNDC2, SH3PXD2A, KSR1, ARHGAP35, ZNF316, SPP1, YTHDC1, NAA10, EFR3A, WDR20, PANK2, HSP90AA1, DMXL1, HDGF, LAS1L, CAMSAP2, SRPK2, SUGP1, ECE1, OSBPL11, PTDSS2, PPP1R10, PWWP2A, PPFIBP1, PAXBP1, TP53I11, RALY, ZFP36L1, EFHD2, SRSF1, CENPA, TRPS1, RRP9, FOXK1, SERBP1, CYBRD1, DCAF6, TK1, RBM14, PEAK1, EXOSC9, COG4, MIEF1, PTMS, WDR11, ZBTB7A, CEP170, SNAPIN, RFFL, SETX, WIZ, CLASP1, SAP30BP, PHAX, OSBPL8, STUB1, LRWD1, PHLDB1, DAPK1, CALU, EPB41L1, LRRFIP2, DHX16, DTD1, EIF4ENIF1, BRF2, ATRIP, PDHA1, EP400, HNRNPA1, HSP90B1, DCUN1D5, EIF4G3, PRCC, ZNF219, RANGAP1, EPN1, RER1, MIA3, FKBP5, DDHD1, SMIM13, AKAP12, ASAP2, ALS2, SDE2, DAP, EIF4A3, STRN, YAP1, FOXK2, TMSB4X, STAG1, SASH1, IGF2R, IRS1, DIDO1, LAMTOR1, VCPIP1, ZNF358, MACIR, ATP13A3, TOE1, RAPGEF6, ATL2, SPINDOC, SIK3, SRSF4, JADE3, BET1, PABIR1, VIPAS39, EPHA2, PRRC2A, MTCL1, AMOT, SOWAHC, CTR9, ATP2B1, DENND4C, TCF3, PACS1, CRTC3, EMD, BAZ1B, SND1, EIF3J, NCKAP5L, BNIP3L, VPS13D, RPAP3, ULK1, UBAP2L, RPL34, CD2BP2, CTNND1, STRN3, TGOLN2, RAB3GAP1, HS1BP3, ASH2L, PPFIA1, DYNC1LI1, CCDC85C, ZNF784, CDCA8, GRIPAP1, PIAS1, MARK3, SEC31A, EEF1AKMT1, RSL1D1, GOLGA5, KAT6A, IGF2BP1, ZNF106, RBM23, RPRD2, PHF2, CHAMP1, ILF2, CERS6, AP3D1, AATF, PIEZO1, SRFBP1, EIF3H, DDX55, ERBIN, USP40, EIF4H, CPD, PAK2, TMEM94, NUP58, LSR, ZNF280C, HACD3, OTUD5, CAVIN1, PRR12, AKAP13, SNRNP200, FXR1, ZMYM2, DBNL, ZFR, HDGFL3, MSL3, IVNS1ABP, KIF3A, SETD1B, TPI1, EI24, PPP6R1, ZMYM4, RRP12, ZC3H13, RCOR1, USP15, RELCH, SH3BP5L, MED19, LSG1, CD44, PKN2, ARID3A, BRPF1, VDAC2, KHSRP, RPLP2, ZNHIT3, NOP14, NR3C1, ARHGAP5, KAT7, ASPSCR1, PCF11, ROCK2, DTNBP1, LIG1, FHOD1, PPP1R7, PRP4K, NBAS, EHMT2, PWP1, PSIP1, IARS1, DNAJC5, SCRIB, CPSF7, VGLL4, TBC1D10B, ADD3, CLIP1, EEF1B2, CCDC43, ZFP91, DBN1, PDS5B, ATAD1, HEXIM2, RPS6KA3, CAPZA1, CAPZA2, MAPK1, DHX34, DENND1A, MYPN, MOV10, TGIF2, SETD2, MYBBP1A, PDGFRA, URI1, CLK2, JOSD1, RTN3, CEP68, PIP4P2, GNL1, EDC3, TICRR, CNNM4, PYCR2, TBC1D22A, MEPCE, KANSL1, GPN1, TJP1, MYSM1, FBXL20, U2SURP, ZNF687, PRKD2, WDR75, CDCA7L, BRD8, OCIAD1, PTPN2, PRPF38B, HCFC1, TERF2IP, GSE1, SPTBN1, CAVIN2, EIF5, ITPR3, BCL9L, ERRFI1, WDR70, NUP214, ZBTB40, PAICS, NUP98, LARP4B, ATG4B, PRKAR1B, KDM1A, CLNS1A, AKT1S1, DSTN, STK10, KDM3B, AGGF1, PPP4R3A, MYEF2, CPSF2, ZNF446, BICRA, EAPP, NOTCH2, POLE3, RAB6A, PHKA2, SF3B1, CHTF18, KIAA0930, C1orf52, YWHAQ, GTPBP4, SGPP1, LEMD3, ARRB1, APC, HDAC1, PSMA3, ADSL, ARHGEF16, BCLAF3, CHD2, RNF185, WIPI2, ENAH, CDC42EP4, TMEM87B, SEC22B, DNAJC1, ERC1, RHBDF2, RABL6, ZNF579, PUM1, NMD3, WBP11, MINK1, FAM219A, PTPN12, PAFAH1B2, H1-10, MAGEA4, STX4, RBM8A, CTTN, SLC26A6, HNRNPM, DCP1A, BRD4, ARID1A, TFDP1, LASP1, NASP, MICALL1, RAD50, YBX3, IRF2BP2, TPR, RBM20, ACAP2, MCM3, ABRAXAS2, CCAR1, HNRNPDL, ARHGEF11, CDC37, NUP188, CCNH, FAM76B, MPHOSPH8, MPP2, RSRC1, WDR33, POGZ, ABCC4, DDX54, PKP3, CFL2, WRNIP1, PTGES3, CCM2, ITPRID2, WDCP, NUDC, PAGR1, RTKN, HMGXB4, SMARCE1, NUCLEOLIN, BAIAP2, DDX20, SURF2, CNOT12, FAM234B, HSPB1, RB1, MYC, SHC1, TLE1, MARK2, NRBP1, ESF1, EIF2S2, ZDHHC5, CTNNB1, NDE1, CCNY, PDLIM4, MIER3, DCTN2, FGD1, KHDC4, PHF8, SFSWAP, VDAC1, HARS2, SORBS3, RAB11FIP1, FYTTD1, HMGN1, ARHGAP12, C2CD2L, PNN, SIRT2, MDN1, POM121C, SEC16A, LRCH4, PTOV1, ALDOA, USP6NL, NHSL3, BRD9, EHBP1, RIOK2, ANKRD17, ATF2, CLDN12, PAK1, ATXN2L, PPP1R15B, PPP1R12A, HEXIM1, PXN, NSD1, GAS2L1, CIT, DNMT1, ABL2, NACA, CEBPZ, RTF1, CCDC9, NSUN2, CUL4A, KDM2B, MRE11, MTA2, TOP2B, ZC3H11A, ZCRB1, TOPBP1, ZC3H4, POLR2A, MTBP, ACIN1, RPS3, LEMD2, RBM26, CERS4, EIF4B, TOMM70, CLINT1, NRBF2, PSMA7, SLC4A2, LIMCH1, H1-2, TRAM1, PRKAB1, PRRC2B, PIK3C2A, NKTR, ARGLU1, ITSN1, EZH2, NOL4L, AAAS, ARK2N, TIPIN, RPRD1B, RMDN3, ADD2, MTDH, YWHAE, RBM39, SARNP, TLN1, ARFGAP1, RETREG3, UTP18, UBA1, DDX46, PSMD9, HNRNPA3, TXNRD3, PI4KB, CFL1, CTNNA1, CCDC82, MIER1, SURF6, STT3B, RANBP2, PSEN1, PATJ, ZYX, PPIG, LRCH3, BUD13, ZNF638, TFIP11, ZFYVE19, BCR, FAM117B, LYSMD1, EPC1, ARAF, MAML1, SLC38A1, U2AF2, LUZP1, GTF2F1, MYH10, MAP3K7, NFRKB, NGDN, ZNF592, NCAPD2, CHMP3, PML, SYNJ2, GTSE1, RALGPS2, POP1, ABCF1, WDR26, ARHGAP4, RCC1, USP47, RNF213, TMX1, PPA2, PRPF38A, PDAP1, HNRNPUL1, DCP1B, CAD, PRPF40B, KNOP1, OGA, GPATCH8, SLC1A5, NPM3, EIF1AD, SRRT, EIF5B, EIF4EBP1, MGA, CDK7, LRRC47, MACF1, GIGYF2, RBM15, SMARCA5, RIOK1, UTP3, PRPF3, KMT2A, SGTA, FERMT2, YAF2, SUB1, PLEC, SLC39A3, EMSY, GPATCH1, PARN, TMEM230, ANK2, CDC26, SAP30, MED1, RRAGC, NKAP, STK11IP, MPHOSPH10, LMNA, PGK1, DSN1, NRCAM, ABI2, SREK1, USP34, USO1, TMF1, RETREG2, TPD52L1, LARP1, RCOR3, RLF, NSFL1C, SART3, HNRNPLL, ZFC3H1, ARFGAP2, SEC62, ZNF609, OFD1, LSM11, TMEM201, VPS51, RALBP1, ERCC6, CAV1, NCAPG, PBX2, USP39, C2CD5, NF1, RANBP10, SUZ12, PRKACA, AIFM1, FAM114A1, CLASRP, RTN4, BUB1, MDC1, MAPK1IP1L, TADA3, MAP1B, CCDC6, SYAP1, LNPEP, STX6, TBC1D1, UBXN7, CHD3, PSMD2, MTF1, SENP7, YBX1, WDR44, SCAF11, LAT2, NSRP1, SENP3, PCDH7, AHCTF1, UBL7, ERF, GATAD2A, UPF1, PDCD4, CAMSAP1, SAP30L, KPNA2, SYMPK, ATF7IP, DDB2, MARCKSL1, GOLGA4, BNIP2, FAM117A, DPYSL3, GYS1, IBTK, EPN2, LEO1, XPC, ATG2B, CCAR2, FANCD2, MYH9, NIBAN2, SET, PSME3, MORC2, RAB12, WDR24, KIF1A, IQCE, NOL9, ISCU, PRKCA, DAXX, PEA15, THAP12, HSF1, RBL1, GEMIN5, TRAF2, POLD3, LRBA, KIDINS220, PAK4, USP28, TRAPPC12, CCDC88A, SLC20A2, RNF113A, MYO1C, PELP1, SUN2, NOLC1, LMO7, LMNB2, SKA3, SPTAN1, EEF1D, SIPA1L1, OSBPL9, HMG20A, YJU2, NELFE, CLSPN, CENPF, HNRNPL, NUFIP2, VIRMA, GTF3C3, CGN, BPTF, RPL23A, BMS1, NUP210, CDCA3, HNRNPAB, FAM53B, TLE3, TSC22D4, EXOC1, MCRIP1, ARFIP1, DPM1, WTAP, KLC1, MAP1S, PRKAB2, RRP1B, CIC, PPP2R5D, EIF4G1, SMC3, SAP130, NUP155, RIF1, MED13L, XRN2, SP100, YWHAZ, TAF2, PABPN1, HSPD1, WASHC2C, XRCC1, ZDHHC20, STMN1, TTF1, MAVS, AKAP17A, NFIB, BRD3, KATNA1, TBC1D23, PNPLA2, PRRX1, ADNP, THRAP3, BCL2L12, SKIC2, CRTC2, GORASP2, CBARP, JPT1, RPL30, NUP160, SRSF2, FUNDC1, SLC16A1, ZNF740, ZNF652, SUCO, NHSL1, INPP5F, BUB1B, DOT1L, NAP1L1, USP24, LRRFIP1, BCL2L13, UTP20, CHD4, BYSL, TMOD3, GPALPP1, ANK3, BRMS1L, FAM171B, WDHD1, ALKBH5, INTS10, TAOK1, ASAP1, SLC7A11, FAF1, REEP3, SNRNP70, GJA1, TRAFD1, RBM10, LATS1, RALGAPA2, GINS4, ETV6, DDX51, PIAS3, PRRC2C, RAB8A, RBM15B, TRA2A, TP53BP2, UNC93B1, RAB7A, VCL, SMC4, PGRMC2, SMARCD2, PCM1, ABI1, DNLZ, HSD17B4, TSPYL2, SLF2, KIAA1143, PPP1R35, VAMP4, PPIL4, OPHN1, SUPT16H, PRPF40A, WIPF2, NCAPH2, PBXIP1, DOP1B, DDX3X, SNX1, PPID, MIOS, ZMYND8, PGM3, NONO, MARCKS, BOD1L1, ZNF318, CDK13, GLCCI1, EDC4, ANKS1A, C9orf78, BSG, SLX4, TFDP2, TRIP12, ZRANB2, GZF1, PUM2, FBXO4, KGD4, PDS5A, SMG9, SLC35B2, L3MBTL2, KDM2A, RFX7, CLK3, PRKAG2, MAP7D1, CHERP, PROSER2, DYNC1LI2, THOC1, NXF1, USP8, HLTF, SIPA1, ZNF532, TMX4, NOP2, PEBP1, ZC3HAV1, SAFB, SRSF7, RAD18, TAF7, NES, MCRS1, ENTR1, TOP2A, DNM1L, RLIM, OSBP, CIZ1, RERE, ESYT2, PNKP, RPS6KA1, PABIR2, ERCC6L, SDAD1, BLOC1S3, CLN3, NEDD1, FAM193A, NUCKS1, OXSR1, MRGBP, ATG9A, GBF1, RPS2, RBM25, BAIAP2L1, SEC61B, TACC3, TCEA1, FIP1L1, SUPT6H, REPS1, SLC4A1AP, SQSTM1, JUND, MED24, ZNF639, EGFR, RANBP3, NAF1, SF3B2, SLC9A1, HUWE1, SNTB1, DCP2, DDX24, EML3, SRSF6, CBX5, IWS1, KLC2, EPS15, EPB41, TACC2, MTCL2, BCL7C, THOC3, HSPA4, NFIC, TRIM33, DIS3L2, MICAL1, BABAM1, RAPH1, PCBP1, FXR2, WRAP53, PSMD1, RTTN, WRN, NPM1, EME1, MLLT10, AFDN, HTATSF1, CAP1, CNOT2, CAV2, PGRMC1, YLPM1, HNRNPD, ARFGEF2, YRDC, NUP50, MIER2, MCM4, SNW1, RPS6KC1, FRYL, DHCR7, IPO5, NUMA1, ACACA, EML4, CDK11B, INF2, AVEN, KRI1, HNRNPH1, TMEM131, PIAS2, SLTM, ANKLE2, KDM3A, TCEAL3, NCOR2, PLEKHG2, MSH6, CDS2, CIRSR, NOC2L, MYCBP2, ADAM17, SAC3D1, MTA1, PATL1, YTHDC2, ADAM9, DDX42, VPS50, RANBP1, IRF2BP1, TNS3, RAD9A, TOM1L1, PDIA6, PRKAR1A, SNIP1, FNBP1L, CCNB2, KTN1, TMCC1, NDRG3, EEF2K, ATP1A1, XRCC4, GTF3C4, ATN1, AAK1, HERC2, RALGAPA1, PTPRE, TALDO1, HABP4, KAT8, ZC3HC1, ARID4B, RELL1, SOX2, MTRES1, HMOX1, ATG16L1, HNRNPC, EEF2, NGFR, UIMC1, SORBS2, NOL8, WDR4, PRPF31, PHKB, SETDB1, DDX10, SYNJ1, BACC1, CHD8, PLEKHA5, UBR5, MAP2K2, WAPL, PRPSAP2, UBE2J1, SPIRE1, TGS1, FLNA, NEK4, CHD7, NUP107, HMGCS1, ACSS2, SAMD1, BRAF, CUX1, MATR3, HNRNPA2B1, FARP1, DDX21, MICAL3, BCOR, PARD3, MLF2, CAMSAP3, NHERF1, SETD1A, AKAP1, PTMA, TPMT, MYO18A, MCRIP2, RBM12, ATXN2, MPHOSPH6, HNRNPU, UBR4, LIN37, FAT4, DOCK7, SRSF8, NSL1, SUDS3, FKBP15, TOMM22, PHACTR4, CCNL1, SDK2, KIF23, ANAPC1, SNX25, PBRM1, MTMR6, WAC, TAF12, TIMM8A, MLLT1, APEH, FANCE, SART1, ILF3, LSM14A, STK32C, BAP1, EBAG9, USP48, ARFGEF1, CLTA, DST, TSLIG2, PRKRA, NCOR1, CDK12, MARF1, CLASP2, PHF6, ZMYM3, ZNF655, RBM34, PRMT3, SF3A3, KPNA3, PPIP5K2, DMTN, THOC2, FRA10AC1, UBE2Z, NEMF, EFTUD2, EPHA7, MAP3K20, ZC3H14, DEK, KMT2B, RBBP5, TRAPPC10, SKP2, SH3GL1, KMT2D, ILKAP, THUMPD1, RPS3A, CHAF1B, MAP3K2, TASOR, TFPT, NBN, RRM2, NMT2, SMG7, SSX2IP, REEP4, COPB2, SBNO1, GATAD2B, ZBTB3, MXRA7, POU2F1, COPA, SSBP3, TERF1, NOPCHAP1, BLTP3A, PHF3, MYO9B, EPS15L1, QSOX2, ESS2, KRR1, CEP170B, SNX15, ATF7, ITSN2, WWOX, PACSIN3, MFAP1, CWF19L2, IRF2BPL, SUMO1, MPZL1, MIDEAS, PURB, SLC26A2, RUBCN, ZNF608, SCAF1, ADAM22, AHNAK2, GDI2, RHBDD1, VIM, FMNL2, MCM6, SNTB2, MAP4K4, PKD2, SRC, TACC1, STIM2, SF1, CMTR1, ZNF281, CDV3, PHC3, IGF2BP2, PCBP2
Column: 41698_2022_296_MOESM3_ESM.xlsx-1-Gene_names
Caption: We were able to quantify 10,47**2**  Supplementary_table_2

Genes (1779): ANKLE2, GOLGA4, CPSF7, SALL2, COG4, TOX4, TBX3, ITPRID2, BCL9L, C17orf75, CIT, PHF2, TADA3, SNX25, C2CD4C, SEC16A, USP28, MED24, KMT2C, THOC2, KPNA3, ATN1, RER1, NRCAM, ZC3H13, MTA1, PKN2, BRD3, DDX51, PNISR, SEC31A, PBX2, SCAP, PHF21A, NBN, RRBP1, CHTF18, HDAC4, RLF, EBAG9, RPS3A, DNLZ, PYCR2, HELB, TOPBP1, PRPF40B, TICRR, ZNF532, BAZ2A, RPS6KA1, PGAM1, SEC61B, AHNAK, MAPK8IP3, RMDN3, DIDO1, FAM234B, BAIAP2L1, CHD7, PGK1, EPB41L3, MTRES1, RBM14, CDC26, DFFA, TMEM131, GPHN, SLTM, VIPAS39, PRDM10, CDC20, RBMX2, SLU7, RBMX, KHDRBS1, TFDP2, EGFR, MON1B, ESYT2, EIPR1, ADD3, MAP1B, SLF2, YLPM1, RBM33, NDRG3, ERBIN, EIF3H, STUB1, KTN1, CHL1, UFD1, LIN52, MKI67, NRBF2, SRC, USP24, MPRIP, SMC4, PIAS2, MICAL3, SDE2, HP1BP3, ARHGAP17, SZRD1, PNKP, MIER2, MINK1, NUCLEOLIN, RBM34, ARK2N, CAMSAP2, DPYSL3, ABI2, PPP1R14A, CAPZA1, DBNL, SNTB1, GIGYF2, STK10, SH3GL1, PI4KB, G3BP1, H1-3, DMXL1, CDCA7L, MSL3, NASP, HNRNPC, MAX, NELFE, ISL2, CLK3, ISY1, KMT2A, ANKHD1, HUWE1, SYMPK, SEC62, PGRMC1, CEP170, SPIRE1, RNF213, NSFL1C, EEF1B2, SLC1A5, TALDO1, ERCC5, MIDEAS, UBR5, RPS6KA3, SON, WDR26, PRKAR1A, CKAP5, KIF23, SRSF11, ZC3H8, RPRD2, ACAP2, KIF1A, KIF2C, SAP30L, BRMS1L, MAGED2, MRGBP, MTCL1, ERF, MYSM1, C1orf52, DYNC1LI2, TOMM70, STEAP3, GOLGA5, ATG9A, CENPF, KSR1, ADGRL2, MLLT10, OSBPL9, PHKA2, NRBP1, SLC38A1, CEP68, CLN3, SUPT20H, TBC1D22A, GNL1, PODXL2, RRM2, ZMYND8, UBR4, HMGCS1, CDCA3, PDS5A, KMT2D, CHMP2B, KHSRP, WDR11, EIF4ENIF1, PAGR1, RBM15, MDN1, GRIPAP1, SERBP1, DDX55, ZNF687, HMGN1, CDC42EP4, PWWP2A, PATL1, ARRB1, MINDY2, HNRNPA1, EZH2, SETD5, ROCK1, NOP58, KHDC4, PLA2G4A, POM121C, RBM12, CNOT12, DPF2, LMNA, TOE1, CDYL, ADD1, YRDC, PIEZO1, EIF4A3, TGIF2, SART3, CHD8, NPM3, PHRF1, CDK16, REEP4, TRIP12, MYPN, PFKFB2, TAOK1, JUNB, CCM2, RNF20, MAP2K2, KGD4, USP47, PRKAB2, TRMT1, MACIR, TRAPPC12, NUCKS1, FGD1, OTUD5, USO1, ARGLU1, MFF, MEF2D, SAMD1, RPL23A, UBE2Z, TRIM28, THOC1, EHMT2, HEXIM1, MRE11, VPS13D, CLTA, CBARP, DEK, BICRA, BCLAF3, ZNF316, USP10, CASK, OSBPL11, TGS1, ERCC6L, PHACTR4, CAV1, SAP30, FNDC3B, ZNHIT3, ZNF768, NUP153, LRCH4, CWF19L2, HDAC1, CGN, AXIN1, IPO5, SRRM1, CLPX, AMFR, EIF1AD, CFL1, PACSIN3, MCM2, SYNJ1, KIF3A, NPM1, FLNA, RCOR3, CAVIN2, AHCTF1, NAA10, LAMTOR1, NOL8, ARHGEF26, SNTB2, SRSF6, WAPL, SRSF1, MYBBP1A, ABCC5, HEXIM2, EFCC1, ANKRD12, LMNB2, BRCA1, RPL34, PACC1, NCBP1, EVI5, PPP1R7, TLE3, BCL2L12, NSUN2, HDGFL3, HNRNPK, NEDD1, AHNAK2, KRR1, IARS1, GCFC2, PCM1, KDM1A, SH3KBP1, CIAPIN1, LRP4, LENG8, BRAF, SSH1, LSM14A, NACA, XRCC4, RLIM, CCAR2, SCML2, RBSN, ZNF655, CUX1, BYSL, NHERF1, TOP2B, CTNND1, ASAP2, TSPYL2, POLR1G, COG1, ATXN2, SCFD1, EPB41L1, SLX4, TAF12, PHF8, MAPKAP1, EME1, TCEAL3, SNRNP70, WDR24, ZFR, BCLAF1, BCKDK, SGTA, LPIN2, CCNL1, RCOR1, AKAP1, C2CD5, GDI2, RNF113A, ZNF106, STRN3, PI4K2A, BUB1, PALM, DGCR8, CAAP1, HERC2, TXLNA, TERF1, PPIP5K2, ATP13A3, INF2, MYH9, MED9, AFDN, RALGAPA1, CTNNBL1, NCAPD3, ITPR3, FKBP5, WDR20, BACC1, AAAS, DDX41, YBX1, MYO1C, AEBP2, GAPVD1, PRP4K, SSH2, MGA, FTSJ3, SF3B1, PCF11, ARFGAP1, USP34, PAK4, CHCHD3, PABPN1, PROSER2, SH3PXD2A, BMS1, ACBD5, PDLIM4, NGFR, MAP1A, LRRC47, TPR, EIF5, UTP14A, PRPF3, VCP, LASP1, CCNYL1, DOCK7, KIAA1143, RBBP6, NUDC, PCNP, AVEN, PPP2R5D, PRKAR1B, REEP3, ANLN, CHD9, LARP1, USP20, SMG1, DTNBP1, AGFG1, EPS15L1, SPTBN1, EPRS1, EFR3A, PCBP2, BNIP3L, FYTTD1, WBP11, PDGFRA, RANBP1, BET1, EDC4, NGDN, TLN1, RNF220, RBBP5, PCDH18, NFIB, ZBTB40, SURF6, HMGXB4, ARFGEF2, SLC39A6, PSMA3, GTF2F1, EXOC1, SYNJ2, CLK2, PRKD2, NUP58, LIMCH1, RALGPS2, SRPK1, GAPDH, MCMBP, NKAP, RAB7A, PNMA8A, ITSN1, ERRFI1, TAF10, RCOR2, SLC9A1, MAGEA4, PPID, IGF2R, KDM1B, PRRX1, DLG1, MAPK14, WDR33, RRP1B, GTF3C3, TPMT, CAD, STMN1, HDAC2, GYS1, KATNA1, BRF1, AMOTL2, SPEN, DDX54, SIRT1, CALU, PRKAR2A, SURF2, TMX4, RBM20, SFT2D1, RBM26, HMG20A, MYO9B, LRRC41, CHAF1A, PELP1, RPS10, TACC1, MYO5A, TXNRD3, MIER1, RAB6A, SF3A3, SLC7A11, ARID1A, RAB11FIP1, CDV3, MTCL2, TBC1D5, FCHO2, DNMT1, ARID4B, PARD3, THUMPD1, UBE2O, ATP1A1, ALKBH5, MPHOSPH10, YTHDF2, ARFGAP2, ACLY, FAM53B, RPL12, EMSY, GATAD2A, ARHGAP5, ZNF609, SLC4A7, PSMD9, WDR44, PRKCA, USP15, PTS, TP53I11, FHOD1, DCP1A, MAP2, PURB, RC3H1, FAM117A, CIRSR, EDC3, ADNP, FRA10AC1, C9orf78, INA, AAK1, MTOR, DBN1, MCM4, JMJD1C, MAP3K20, THOC3, HDLBP, STAG1, TMEM87A, TPX2, GORASP2, CBX5, MYC, USP9X, EIF4B, ARHGEF16, WNK1, GTF3C4, PWP1, VIM, UBE2J1, TPD52L2, TCOF1, CRBN, TAF7, RRP15, ATF7, CDS2, ZC3H18, SERINC1, RSRC2, RSL1D1, DDX21, PAK2, CDK11B, UTP3, MCM3AP, MED12, TMEM51, RPS27, PDXDC1, ENPP4, DDX42, VCL, DCAF6, RPS6KC1, RB1, LNPEP, PPIL4, MIOS, H1-10, SNW1, TBC1D1, C1orf35, PYGO2, TFAP4, PPAN, SRRT, NUP214, L3MBTL2, LSR, PLEC, AKT1S1, LIN37, APEH, HNRNPUL2, CHD2, NOP14, LEMD2, CCDC86, PIAS3, VIRMA, TACC2, TNRC18, FANCD2, FOXK2, SORBS3, IFNAR1, BCOR, RBM7, ANK3, AKAP12, GZF1, STK26, ABL2, DDX46, NOL9, SUCO, RANGAP1, INTS13, PRKACA, MTMR6, TMX2, HSPA4, XRCC6, TACC3, SMARCC2, PXN, PRRC2C, TSC22D4, SCRIB, DDHD1, YBX3, PHKB, PRMT3, ZNF358, ABRAXAS1, ARID3B, DENND4C, MAF1, PRPF6, WDR77, DENND1A, TMEM230, RBM39, RTF1, HJURP, SYAP1, LIG3, CIZ1, N4BP2, MAPT, ZBTB7A, CCNY, CRTC3, TOMM22, EIF2B4, LAS1L, MPHOSPH6, PRR36, LEMD3, MAD1L1, TLE1, GBF1, RRP9, KIAA0930, CD44, HID1, TCEA1, NOTCH2, MSH6, OPHN1, YAF2, UIMC1, MAML1, YY1, MCM6, CCDC6, CCNH, PBXIP1, BBX, VPS50, YTHDC1, PPA2, TERF2, PAXX, GPS1, ASMTL, RTN3, JPH1, MAPK3, DDX3X, EEF2, FAM169A, PGM3, DKC1, GATAD2B, CCNK, RALGAPA2, AFF4, MDC1, U2SURP, KCTD3, PDIA6, NCAPH2, PDE4A, CAPZA2, LARP1B, NOM1, RAPGEF6, ARHGEF7, ATF7IP, PPIG, XPC, BRD8, EHBP1, NOPCHAP1, KIDINS220, SKP2, KAT8, PDYN, DAP, YAP1, WWTR1, EPB41, IQCE, ESCO2, FAM53C, LIN54, NCAPG, PPFIBP1, NFIC, PEX14, PFKFB3, HACD3, TK1, BRD4, MTF1, EIF2A, PPFIA1, CEP112, RIC8A, SUZ12, HSPB1, G3BP2, MICALL1, KIF4A, BET1L, TP53BP2, PPP6R1, GPATCH2L, MIER3, MTX3, DYNC1LI1, HNRNPU, IRF2BPL, PRKAG2, COPA, EI24, PSME3, FARP1, FAF1, DDX24, CAMSAP3, NR2C2, MLLT1, LMNB1, SP100, CTNNA1, ENTR1, MCRS1, CRTC2, SRGAP2, MPLKIP, LUZP1, EPS15, DNM1L, IGF2BP2, ZRANB2, SART1, EAF1, NF1, INTS1, GPATCH2, UBAP2L, RHBDD1, CHMP3, BSG, SLC12A2, MED19, GOPC, TRAF2, GSE1, RTKN, TIAM1, KDM2A, ILRUN, RABGAP1L, BCKDHA, PTDSS2, EIF4H, ZMYM2, MIEF1, SLC39A10, ZFC3H1, MLF2, COPB2, SPP1, MMACHC, STAT1, TRA2A, RAD51AP1, CNOT2, RIF1, SRFBP1, FKBP15, ATP2B1, GTF3C2, WDR4, BUD13, FAM219A, CASC3, TOR1AIP1, MBTD1, SARM1, WASHC2C, ZCCHC8, ATRX, NEDD4L, BAP1, DDB2, SBNO1, CPD, SRSF5, HSP90AA1, ENO1, PANK2, TAF2, POGZ, YEATS2, PKP4, CLSPN, LIG1, SLC35B2, EPHA2, BLOC1S3, TASOR2, LRRFIP2, EPN2, TASOR, NAF1, SMARCE1, TRIM33, ZFYVE19, SSBP3, CCDC82, WIZ, FERMT2, YIPF2, PRPF38B, ANAPC1, TRPS1, CHAF1B, MECOM, ADAM9, SF3B2, ZNF592, GPALPP1, NCAPD2, PLEKHA5, EP400, ZYX, YWHAQ, HNRNPDL, SMARCAD1, NUP88, MTBP, SSB, ADD2, SCAF8, DNAJC17, DDX47, ZDHHC20, SUB1, BNIP2, PHLDB1, EPHA7, XPO4, PPP1R18, TLN2, CLUH, SSRP1, ETV6, STRIP1, BAG3, RELL1, SACK1H, ADSL, NAB2, CERS6, RRP12, MATR3, AP3B1, DOT1L, TOM1L1, TCF3, SNX27, GIT1, CWC22, HNRNPUL1, AKAP11, KDM3B, EEF1AKMT1, SRSF3, RBL2, ATP2A2, MIA3, UBXN1, DHCR7, RBM10, ANKRD13D, NUP210, RAB11FIP5, HNRNPL, NIBAN2, FMNL2, SRSF7, SAC3D1, NDRG2, OXSR1, SCAF4, LARP4B, SNRNP200, EIF5B, SHC1, CEBPZ, OSBPL8, NUP35, URI1, CTDP1, SEC22B, NOP56, BDP1, ZCRB1, OGFR, GPATCH8, LIMA1, CCDC88A, PRRC2A, RNF2, GIT2, DIS3L2, LATS1, LARP7, NHSL3, WDR70, PCDH7, PHF3, EFTUD2, PSIP1, ATF2, RAF1, PPP1R12A, KIF11, DCAF8, SMARCA1, ATG16L1, CTPS1, MFAP1, BRD9, SAP30BP, LRWD1, CANX, HDGFL2, RING1, USP40, SRSF8, SLC20A2, RAB3GAP1, TWF1, RPTOR, NUP50, LEO1, MCM10, SLC26A2, FAM177A1, SMG9, ZNF185, CEP131, KPNA2, NELFA, DVL2, SRRM2, PPHLN1, DAXX, VPS26B, PUM2, RAD23B, CASZ1, XPO6, SCAMP3, ATG4B, RICTOR, TPD52L1, FKBP3, CTPS2, SASH1, WEE1, HSF1, BAZ1B, PTMS, RABEP1, TRIP10, DHX16, FUNDC2, GPBP1, ZNF784, POP1, LMO7, BIRC6, LSG1, R3HDM2, MARF1, IRF2BP2, PRPF38A, MMGT1, STRN, PIK3C2A, NUFIP2, CA8, RETREG2, NR3C1, OFD1, STK3, ZMYM3, H1-2, THOC5, VCPIP1, RBM5, RCC1, MFSD6, YJU2, SUDS3, WASF2, TMEM209, RANBP2, SETDB1, CSTF2T, FANCE, FUNDC1, MYH10, DCTN2, HNRNPH1, ZFP36L1, RFFL, CHERP, RAPH1, F11R, ENSA, CLDN11, MICAL1, ZNF219, DUT, KNOP1, ACACA, SARNP, MARK3, WDR75, DAPK1, C9orf40, NONO, ROCK2, BRPF1, KDM2B, JUND, MYO18A, ARHGAP12, NOP2, TMX1, SETX, RBM19, PPP1R10, ATAD1, CCDC85C, VPS13B, MXRA7, AXIN2, ZC3H11A, LRRFIP1, ZC3H14, PAXBP1, ILKAP, UTP18, KMT2B, NHSL1, ABRAXAS2, BRF2, TOP2A, XRN2, POLDIP2, PRKRA, CRK, RANBP10, KLC1, EAPP, GINS4, IFT43, PKP2, SRPK2, EIF3A, SMN1, STX6, ZNF608, HNRNPA3, CLINT1, KRI1, DSN1, SDK2, FXR2, TRA2B, ZC3HAV1, XRCC1, CIC, PTMA, RNASEH1, NOLC1, PDHA1, RPS6, NAB1, PHC3, MPZL1, HTATSF1, CCNB2, PPP4R2, ALDOA, NEMF, TRPV2, SLC4A1AP, ZNF579, GARRE1, CDCA8, U2AF2, RPS3, PPP1R35, EIF3J, RPRD1B, NUP98, RRAGC, MAP3K7, TTC33, SLC35H1, EIF3G, PPP1R3D, TIMM8A, MAP4K4, BOD1L1, MCRIP2, PBRM1, NSRP1, NUP93, USP8, UPF1, DSTN, SLC4A2, CAVIN1, ERCC6, GOLGB1, DNAJC1, NES, PAICS, CAMSAP1, PAK1, TTF1, SUGP1, SYNRG, SRSF10, UBXN7, PPP4R3A, NCOR1, RPAP3, ACIN1, PUM1, CLIP1, TMOD3, PACS1, PRKAR2B, CDC37, USP6NL, RALY, ANKRD17, RALBP1, DHX34, EPHA3, PRR12, MPHOSPH8, NELFB, MRTFA, ISCU, RPLP2, SNX1, DDX10, KAT6A, TP53BP1, ANK2, SMC3, RAD50, TMEM87B, SAMD4B, TJAP1, AMPD2, OGA, CERS4, SRP72, CHD4, ZNF446, GPATCH1, RPS17, DNAJA1, TMEM94, TRIM24, SKA3, CHLSN, GTPBP4, ZMYM4, IKBKB, PABIR1, SSX2IP, CTR9, RTN4, USP7, CHD3, HSPH1, MARCKS, PSEN1, SMG7, SREK1, PCBP1, UPF3B, SUPT6H, PDE4D, AMOT, PEA15, IRF2BP1, GPN1, CAP1, LTV1, CCAR1, SCAF11, ZNF830, AKT1, CLASP1, ZC3H4, PIP4P2, ERC1, ANAPC4, CUL4A, HARS2, ANKS1A, DNAJC5, RTTN, ZNF638, SLAIN2, ILF2, TJP2, RAD9A, POU2F1, TBC1D4, RBM8A, ARAF, ATG2B, PGRMC2, JPT1, PRRC2B, TIPIN, FAM174C, RAD54L2, ARID3A, LAT2, TLK2, TRAFD1, SRSF9, TMPO, EXOSC9, PSMD2, EEF2K, PDCD4, RFX7, RBM6, SGPP1, CYBRD1, TOPORS, FAM114A1, MAPK1, PHF6, SLC39A3, DCP2, GLCCI1, CMTR1, SLC16A1, INTS10, ABLIM1, QSER1, ZNF740, PARD6G, TAF6, ARAP1, KLC2, SENP3, PITPNC1, PNPLA2, FLII, DST, RAB12, BAIAP2, ZNF318, HSPD1, WIPI2, MED1, SENP7, CSTF2, SDAD1, SPAG9, ARHGAP1, GAS2L1, RETREG3, NCOR2, TRAPPC10, MTA2, LSM11, PRDM2, LARP4, IWS1, GMPS, VAMP4, RAVER1, SH3BP5L, HNRNPAB, AKAP17A, DNAJC21, SLC7A5, USP48, CDC23, ZBTB21, NBAS, NSL1, UBL7, PSMA7, WRNIP1, SCAF1, NXF1, DIP2B, PML, NIBAN1, OSBP, LRCH3, OCIAD1, SMIM13, WAC, MGME1, VGLL4, TBC1D23, WDR62, RBM15B, WTAP, NUP107, C2CD2L, PIAS1, RELCH, ANKRD11, PTPN14, KANSL1, CTNNB1, SNIP1, ARHGEF11, GTF2I, TNS3, ADAM22, ASH2L, STK11IP, ABCF1, HDGF, RBM23, LYSMD1, ARHGEF18, RPL30, CDK13, DVL3, MTDH, OSBPL3, MCRIP1, NOL4L, UBA1, SF1, FOXK1, PRPF40A, POLD3, AATF, ACSS2, VPS51, JADE3, CXXC1, GDAP1, STIM2, HNRNPM, ARHGEF2, CLASP2, BCL7C, ZDHHC5, KLC4, SET, SRSF2, PLEKHG2, RECQL5, PCYT1A, TMF1, TMSB4X, NFIA, UNC93B1, CPSF1, SOX2, PARN, SNAPIN, ASCC2, RNF185, DHX29, SUPT16H, BCL2L13, RAD18, SMARCC1, TSLIG2, TERF2IP, FBXL20, CERS2, DPM1, UTP20, RERE, AAGAB, NEK9, CCDC8, MPP2, EIF2S2, DCP1B, ARHGAP32, TBC1D10B, PRKDC, MTMR2, PTPN12, GAK, ALS2, NFRKB, SSBP4, CLASRP, PEAK1, ZC3HC1, STAU1, MORC2, FRYL, FIP1L1, HIRIP3, RPS6KB2, EEF1D, NUP188, ZNF652, ULK1, AKAP8, OTUD4, YWHAE, ILF3, API5, RPS2, MARCKSL1, CDK12, DARS1, DNAJC2, FOXO3, BAG6, RALGAPB, NUMBL, MACF1, NOC2L, ZNF639, TMCC1, NECTIN1, TGOLN2, JUN, CRTC1, EHBP1L1, SIPA1L1, BMI1, SNRNP27, NFATC2IP, EMD, PATJ, PAFAH1B2, CHAMP1, RNF214, CCDC43, RANBP3, ESF1, ZBTB3, AKAP13, EML3, MCM3, MYEF2, REPIN1, WDHD1, GJA1, ABCC4, PTOV1, BCR, ZNF280C, FAM171B, H1-5, TFIP11, MAPK1IP1L, EPB41L2, SIK3, PTPN1, BICRAL, GTSE1, IGF2BP1, FBXO4, ZNF281, CTTN, PA2G4, EIF4G1, PTPRA, EML4, EXOC2, BICD2, ATAT1, PTPRE, NCKAP5L, STX4, ASAP1, MIA2, REPS1, NEK4, IBTK, CLNS1A, PNN, ADAR, PRCC, POLE3, RBL1, CAV2, SPTAN1, VDAC2, PTGES3, KAT7, EIF4G3, CFL2, WDCP, PTPN2, FNBP4, MEPCE, DENR, FNBP1L, TIMCC, DTD1, ARL6IP4, INPP5F, CDC42BPB, CEP170B, SQSTM1, FAM76B, CARMIL1, ATXN2L, RAD21, CD2BP2, NUP155, HABP4, POLR1F, FXR1, NIFK, DYNC1H1, VDAC1, SF3A1, BRD2, SETD2, HSP90B1, HNRNPLL, ARHGAP4, HS1BP3, IRS1, PALLD, RUBCN, YWHAZ, ARID4A, TFDP1, NAP1L1, HNRNPA2B1, PSMF1, PRPF31, CDK7, SAP130, MAP7D1, FAM193A, MOV10, CCDC9, POLR2A, SFSWAP, PPP6R3, CLDN12, ZFP91, STIM1, COASY, NMD3, ZNF217, MAP4, TTYH3, SUPT5H, EIF3B, DTL, EFHD2, LRBA, ARHGDIA, DCUN1D5, DNM2, GTF3C1, DDX20, CNNM3, MAVS, APC, RABL6, TBC1D9B, BPTF, PABIR2, WRN, RIOK2, BAZ1A, TJP1, RBM17, CARHSP1, HLTF, BABAM1, SETD1A, ADAM17, SMARCD2, SAFB, MARK2, SKIC2, HCFC1, HAUS6, BLTP3A, PSMD1, TFPT, NMT1, SORBS2, STT3B, RHBDF2, NUP160, ADGRG6, PDAP1, SPINDOC, ASPSCR1, IVNS1ABP, EIF4EBP1, USP14, ZEB2, THAP12, CEP43, PHAX, SKP1, NRDC, PHC2, PKD2, CDK1, ARHGAP35, SND1, NKTR, WRAP53, CNNM4, PRKAB1, SIPA1, SUMO1, NUMA1, HSD17B4, RSRC1, RIOK1, RAB8A, CDC5L, RBM25, SYF2, DOP1B, AGGF1, RFC1, NIPBL, HNRNPD, SMARCA5, NMT2, UNG, THRAP3, SOWAHC, USP39, SSH3, MAP3K2, ITSN2, AIFM1, YTHDC2, RBM12B, PDS5B, PALM3, MAP1S, ARFGEF1, FAM117B, STK4, VAPB, SNX15, QSOX2, C19orf47, HMOX1, ATL2, CENPA, CPSF2, TPI1, PRPSAP2, MTFR1L, WIPF2, SIN3A, FAT4, ABI1, ARFIP1, TECPR2, EP300, WWOX, TMEM201, NAP1L4
Column: 41698_2022_296_MOESM3_ESM.xlsx-2-Gene_names
Caption: We were able to quantify 10,47**2**  Supplementary_table_2

Paper: PMC9296622 (part 1 of 6)
